Paper: PMC7720500
Source: Rummagene, which extracts columns of genes from supplementary tables. Genes are given as human symbols even where the study used another organism, and not in the table's order.

Column: 12864_2020_7273_MOESM1_ESM.xlsx-zebrafish_to_human_orthology-Human_Symbol
Caption: We previously described a set of 970 genes enriched in in mpeg**1**  Additional file 1: Supplemental File 1, Orthology predictions of differentially expressed genes
Genes (1204): ABCB6, ACAD8, ACADM, ACADS, ACADSB, ACAP1, ACAP2, ACAP3, ACO1, ACO2, ACOD1, ACOX1, ACOX2, ACSL1, ACSL3, ACSL4, ACSL5, ACSL6, ACTA2, ACTB, ACTBL2, ACTC1, ACTL10, ACTL6A, ACTL6B, ACTL8, ACTL9, ACTR1A, ACTR1B, ACTR2, ACTR3, ACTR3B, ACTRT3, ADAM28, ADAM7, ADAMDEC1, ADIPOR1, ADIPOR2, ADISSP, AGAP1, AGAP2, AGAP3, AGAP4, AGAP5, AGAP6, AGAP9, AGFG1, AGFG2, AK2, AK3, AK4, AKT1, AKT2, AKT3, ALPK1, ANKRD28, ANKRD44, ANKRD52, ANO1, ANO10, ANO2, ANO3, ANO4, ANO5, ANO6, ANO7, ANO8, ANO9, ANPEP, ANXA10, ANXA2, ANXA5, ANXA6, ANXA7, ANXA8, ANXA8L1, ANXA9, AOC1, AOC2, AOC3, ARF1, ARF3, ARF4, ARF5, ARF6, ARHGAP12, ARHGAP15, ARHGAP20, ARHGAP27, ARHGAP29, ARHGAP4, ARHGAP45, ARHGAP9, ARHGEF10, ARHGEF10L, ARHGEF17, ARHGEF4, ARHGEF9, ARK2N, ARL1, ARL17B, ARL5A, ARL5B, ARL5C, ARL8A, ARL8B, ARMC1, ARPC4, ARPC4-TTLL3, ARR3, ARRB1, ARRB2, ASAP1, ASAP2, ASAP3, ATG3, ATG4A, ATG4B, ATG4C, ATG4D, ATG9A, ATP10A, ATP10B, ATP10D, ATP11A, ATP11B, ATP11C, ATP23, ATP6AP2, ATP6V0B, ATP6V0C, ATP6V0D1, ATP6V0D2, ATP6V1A, ATP6V1C1, ATP6V1C2, ATP6V1D, ATP6V1G1, ATP6V1G2, ATP6V1G3, ATP6V1H, ATP8A1, ATP8A2, ATP8B1, ATP8B2, ATP8B3, ATP8B4, AUTS2, AVIL, B2M, BAIAP3, BAK1, BANK1, BAX, BCL11A, BCL2, BCL2L1, BCL3, BCL7A, BCL7B, BCL7C, BDH2, BHLHE40, BHLHE41, BLK, BMERB1, BTN1A1, BTN2A1, BTN2A2, BTN3A1, BTN3A2, BTN3A3, BTNL2, BTNL3, BTNL8, BTNL9, C11orf24, C14orf132, C19orf12, C8orf44-SGK3, CADM1, CALCOCO2, CAMK2N1, CAPG, CAPN1, CAPN10, CAPN11, CAPN12, CAPN13, CAPN14, CAPN15, CAPN2, CAPN3, CAPN5, CAPN7, CAPN8, CAPN9, CBL, CBLB, CBLC, CBLL1, CBLL2, CBR4, CCDC126, CCDC127, CCDC32, CCER1, CCNG1, CCNG2, CCNI, CCNI2, CCSER1, CD200R1, CD200R1L, CD207, CD244, CD276, CD36, CD4, CD48, CD63, CD7, CD81, CD84, CD9, CD99L2, CDC34, CDC42, CDC50A, CDC50B, CDKN1A, CDKN1B, CDKN1C, CENPP, CHAC1, CHAC2, CHMP1B, CHMP2A, CHMP4A, CHMP4B, CHMP4C, CHMP5, CHN1, CHN2, CIDEA, CIDEB, CIDEC, CITED2, CITED4, CLEC4A, CLEC4C, CLEC4D, CLEC4E, CLEC4F, CLEC4M, CLEC6A, CLIC1, CLIC2, CLIC3, CLIC4, CLIC5, CLIC6, CLN3, CLPX, CMIP, CNGA1, CNGA2, CNGA3, CNGA4, CNKSR1, CNKSR2, CNKSR3, CNN1, CNN2, CNN3, CNPY1, CNPY2, CNTF, COP1, COQ10A, COQ10B, COX16, CPOX, CRIP1, CRIP2, CRIP3, CRMP1, CRTAM, CSF3, CSK, CSRP1, CSRP2, CSRP3, CSTA, CSTB, CYP39A1, CYP51A1, CYP7B1, CYP8B1, CYRIA, CYRIB, CYSTM1, CYTIP, DAPK1, DAPK2, DAPK3, DBH, DECR2, DENND10, DENND4B, DEPTOR, DGAT1, DHRS1, DHRS2, DHRS4, DHRS4L2, DIP2A, DIP2B, DIP2C, DNAH1, DNAH10, DNAH11, DNAH12, DNAH17, DNAH2, DNAH3, DNAH5, DNAH6, DNAH7, DNAH8, DNAH9, DNASE1, DNASE1L1, DNASE1L3, DNM1, DNM1L, DNM2, DNM3, DOCK1, DOCK10, DOCK11, DOCK2, DOCK3, DOCK4, DOCK5, DOCK6, DOCK7, DOCK8, DOCK9, DPYS, DPYSL2, DPYSL3, DPYSL4, DPYSL5, DRAM1, DRAM2, DUSP1, DUSP10, DUSP15, DUSP16, DUSP19, DUSP2, DUSP26, DUSP29, DUSP3, DUSP4, DUSP8, E2F7, E2F8, ECE1, ECE2, ECEL1, EDEM1, EDEM3, EFHD1, EFHD2, EGR3, EHF, EIF4G1, EIF4G2, EIF4G3, ELAC1, ELAC2, ELF1, ELF2, ELF3, ELF4, ELF5, ELMO1, ELMO2, ELMO3, ELOVL1, ELOVL2, ELOVL3, ELOVL4, ELOVL5, ELOVL6, ELOVL7, EML1, EML2, EML3, EML4, ENAH, ENDOU, ENPEP, EPB41, EPB41L2, EPB42, ERAP1, ERAP2, ERMAP, EVL, F11R, F13A1, FAAH, FAAH2, FBRS, FBRSL1, FCER1A, FCGR1A, FCGR3A, FCGR3B, FCRL1, FCRL2, FCRL4, FCRL5, FCRL6, FCRLA, FCRLB, FGD5, FGR, FLVCR1, FLVCR2, FMNL1, FMNL2, FMNL3, FOXN2, FOXN3, FRK, FXYD3, FXYD4, FYN, G2E3, GAB1, GAB2, GAB3, GAB4, GADD45A, GADD45B, GADD45G, GALC, GCDH, GCNT1, GCNT2, GCNT3, GCNT4, GCNT7, GDA, GDAP2, GIMAP1, GIMAP1-GIMAP5, GIMAP2, GIMAP4, GIMAP5, GIMAP6, GIMAP7, GIMAP8, GLB1, GLB1L, GLB1L2, GLB1L3, GLI4, GMIP, GNA11, GNA12, GNA13, GNA14, GNA15, GNAI1, GNAI2, GNAI3, GNAL, GNAO1, GNAQ, GNAS, GNAT1, GNAT2, GNAT3, GNAZ, GNG10, GNG11, GNG12, GNG13, GNG14, GNG2, GNG3, GNG4, GNG5, GNG7, GNG8, GNGT1, GNGT2, GON4L, GPD1, GPD1L, GPR137, GPR137B, GPR137C, GPRIN3, GRAP, GRAP2, GRAPL, GRB2, GRB7, GSN, GSTA1, GSTA2, GSTA3, GSTA4, GSTA5, GSTM1, GSTM2, GSTM3, GSTM4, GSTM5, GSTP1, GTSF1, GTSF1L, HCK, HECW1, HECW2, HELB, HOGA1, HPGDS, HRAS, HSD17B14, HSD17B8, IARS1, IARS2, IDH3A, IDH3B, IDH3G, IFI27, IFI27L1, IFI27L2, IFI35, IFI6, IFNAR2, IFNGR1, IFNGR2, IL10RA, IL10RB, IL22RA1, IPCEF1, IQGAP1, IQGAP2, IQGAP3, IREB2, IRF2, ITCH, ITIH1, ITIH2, ITIH3, ITIH4, ITIH5, ITIH6, ITSN1, ITSN2, IVD, KCNAB1, KCNAB2, KCNAB3, KCTD11, KCTD19, KCTD21, KCTD6, KDM1A, KDM6A, KDM6B, KEL, KLF1, KLF2, KLF4, KRAS, LACC1, LAMB1, LAMB2, LAMB3, LAMB4, LCAT, LCK, LDB3, LETMD1, LGALS1, LGALS2, LMO2, LNPEP, LPXN, LVRN, LY9, LYN, MACROD1, MACROD2, MAF, MAFA, MAFB, MAFF, MAFG, MAFK, MALT1, MATK, MCAT, MCL1, MCOLN1, MCOLN2, MCOLN3, MFSD2A, MFSD2B, MICAL1, MICAL2, MICAL3, MITF, MME, MMEL1, MOG, MORC3, MORC4, MOXD1, MRAP, MRAP2, MRAS, MRO, MROH1, MROH2A, MROH2B, MROH6, MROH7, MROH8, MROH9, MRTFA, MRTFB, MX2, MYH1, MYH10, MYH11, MYH13, MYH14, MYH15, MYH2, MYH3, MYH4, MYH6, MYH7, MYH7B, MYH8, MYH9, MYLK, MYLK2, MYLK3, MYLK4, MYO1A, MYO1B, MYO1C, MYO1D, MYO1E, MYO1F, MYO1G, MYO1H, MYO5A, MYO5B, MYO5C, MYO9B, MYOCD, NAPA, NAPB, NCAN, NCCRP1, NDOR1, NEDD4, NEDD4L, NFAM1, NFE2, NFE2L1, NFE2L2, NFE2L3, NFKBIA, NFKBIE, NGFR, NLRC3, NMI, NOCT, NPEPPS, NR4A1, NR4A2, NR4A3, NRAS, NRIP1, NRL, NTN4, NUP210, NUP210L, NUPR1, NUPR2, OR4K14, OR4K15, OR4K3, OR4X2, OR6C1, OR6C4, OR6C75, OR6N2, OSBP, OSBP2, OSBPL1A, OSBPL2, OSBPL3, OSBPL6, OSBPL7, PAOX, PAQR3, PAQR4, PAQR5, PAQR6, PAQR7, PAQR8, PAQR9, PARP6, PARP8, PCGF1, PCGF3, PCGF5, PCGF6, PDCD6IP, PDE10A, PDE11A, PDE12, PDE2A, PDE4A, PDE4B, PDE4C, PDE4D, PDE5A, PDE6A, PDE6B, PDE6C, PDE7A, PDE7B, PDE9A, PDLIM5, PDLIM7, PEDS1, PEDS1-UBE2V1, PER1, PER2, PER3, PHEX, PHF11, PHF7, PI4K2A, PI4K2B, PIK3AP1, PIK3C2A, PIK3C2B, PIK3C2G, PIK3C3, PIK3CA, PIK3CB, PIK3CD, PIK3CG, PIM2, PIM3, PKN1, PKN2, PKN3, PLA2G15, PLCXD1, PLCXD2, PLCXD3, PLEKHO2, PLTP, PLXNA1, PLXNA2, PLXNA3, PLXNA4, PLXNB1, PLXNB2, PLXNB3, PLXNC1, PLXND1, PML, POR, POTEE, POTEF, POTEI, POTEJ, PPP3CA, PPP3CB, PPP3CC, PRELID3A, PRELID3B, PREX1, PREX2, PRG4, PRKACA, PRKACB, PRKACG, PRKCA, PRKCB, PRKCD, PRKCE, PRKCG, PRKCH, PRKCI, PRKCQ, PRKCZ, PRKX, PRSS12, PTGIS, PTK2B, PTK6, PTPN23, PXN, RAB10, RAB13, RAB17, RAB20, RAB22A, RAB24, RAB31, RAB3A, RAB3B, RAB3GAP1, RAB5A, RAB5B, RAB5C, RAB8A, RAB8B, RABGAP1, RABGAP1L, RAC1, RAC2, RAC3, RAP1A, RAP1B, RAP2A, RAP2B, RAP2C, RASGEF1A, RASGEF1B, RASGEF1C, RASSF2, RBBP8, RBM48, RCAN1, RCAN2, RCAN3, REEP1, REEP2, REEP3, REEP4, REEP5, REEP6, RGP1, RHAG, RHBG, RHCE, RHCG, RHD, RHOF, RHOG, RHOJ, RHOQ, RHOU, RHOV, RIN1, RIN2, RIN3, RINL, RNF122, RNF24, ROBO4, RRAGC, RRAGD, RRAS, RRAS2, RSKR, RUNX1, RUNX2, RUNX3, RUSC1, SAG, SAMD8, SAT1, SAT2, SATL1, SCARB1, SCARB2, SCCPDH, SCIN, SCN4B, SEC14L1, SEC14L5, SENP1, SENP2, SENP3, SENP5, SERP1, SERP2, SGK1, SGK2, SGMS1, SGMS2, SH3BGR, SH3BGRL, SH3BGRL2, SH3BGRL3, SH3BP5, SH3BP5L, SIGLEC15, SIPA1, SIPA1L1, SIPA1L2, SIPA1L3, SKI, SKIL, SLAMF1, SLAMF6, SLAMF7, SLAMF8, SLAMF9, SLC10A7, SLC1A1, SLC1A2, SLC1A3, SLC1A4, SLC1A5, SLC1A6, SLC1A7, SLC25A17, SLC29A1, SLC29A2, SLC29A3, SLC2A1, SLC2A10, SLC2A11, SLC2A12, SLC2A14, SLC2A2, SLC2A3, SLC2A4, SLC2A5, SLC2A6, SLC2A7, SLC2A8, SLC2A9, SLC35F3, SLC35F4, SLC35F6, SLC47A1, SLC47A2, SLC49A3, SLC49A4, SLC66A3, SLC6A16, SLC7A10, SLC7A11, SLC7A13, SLC7A5, SLC7A6, SLC7A7, SLC7A8, SLC7A9, SMAP1, SMAP2, SMIM22, SMOX, SMURF1, SMURF2, SNX17, SNX18, SNX31, SNX32, SNX33, SNX5, SNX6, SNX9, SOAT1, SOAT2, SPATA1, SPATA13, SPCS2, SPECC1, SPECC1L, SPINK1, SPINK5, SPINK6, SPP1, SQLE, SQSTM1, SRC, SRGAP1, SRGAP2, SRGAP2B, SRGAP2C, SRGAP3, SRGN, SRMS, SRPRA, SSH1, SSH2, SSH3, STAM, STAM2, STIM1, STIM2, STON1, STON2, STYX, SUCLA2, SUCLG2, SULT1A1, SULT1A2, SULT1A3, SULT1A4, SULT1B1, SULT1C2, SULT1C3, SULT1C4, SULT1E1, SULT2A1, SULT2B1, SULT4A1, SULT6B1, SYCE1, SYCE1L, TAGAP, TAGLN, TAGLN2, TAGLN3, TAMALIN, TANK, TAOK1, TAOK2, TAOK3, TAX1BP1, TBC1D1, TBC1D10A, TBC1D10B, TBC1D10C, TBC1D15, TBC1D16, TBC1D17, TBC1D21, TBC1D25, TBC1D26, TBC1D28, TBC1D3, TBC1D3B, TBC1D3C, TBC1D3D, TBC1D3E, TBC1D3F, TBC1D3G, TBC1D3H, TBC1D3I, TBC1D3K, TBC1D3L, TBC1D4, TCAP, TFCP2, TFCP2L1, TFE3, TFEB, TFEC, TGFB1I1, TGM1, TGM4, TGM5, TGM6, TGS1, THEMIS, THEMIS2, TIMP1, TIMP2, TIMP3, TIMP4, TIPE1, TIPE2, TIPE3, TMEM120A, TMEM120B, TMEM150B, TMEM150C, TMEM163, TMPPE, TMPRSS13, TNFAIP8, TNFRSF18, TNNT1, TNNT2, TNNT3, TOLLIP, TPST1, TPST2, TRHDE, TRIM28, TRPV1, TRPV2, TRPV3, TRPV4, TRPV5, TRPV6, TSC22D1, TSC22D2, TSC22D3, TSC22D4, TSG101, TSPAN2, TSPAN8, TTC39A, TTC39B, TTC39C, TUBA1A, TUBA1B, TUBA1C, TUBA3C, TUBA3D, TUBA3E, TUBA4A, TUBA8, TUBAL3, UBE2A, UBE2B, UBE2R2, UBP1, UEVLD, UNC13D, USF1, USF2, USP20, USP33, USP6, USP6NL, UTY, VASP, VCAN, VIL1, VILL, VPS11, VPS26A, VPS26B, VTCN1, VTN, VWA5A, VWA5B1, WAS, WASHC2A, WASHC2C, WASL, WIPF1, WIPF2, WIPF3, WWP1, WWP2, XCL1, XCL2, XPR1, YES1, YY1AP1, ZBTB2, ZBTB46, ZDHHC15, ZDHHC16, ZDHHC2, ZDHHC20, ZDHHC21, ZDHHC3, ZDHHC6, ZDHHC7, ZFAND1, ZFAND2A, ZFAND2B, ZFAND4, ZFAND5, ZFAND6, ZFYVE26, ZNF213, ZNF221, ZNF284, ZNF296, ZNF30, ZNF461, ZNF480, ZNF530, ZNF572, ZNF576, ZNF623, ZNF646, ZNF648, ZNF708, ZNF8, ZNRF1, ZNRF2, ZSCAN22
